Paper: PMC11659135
Source: Rummagene, which extracts columns of genes from supplementary tables. Genes are given as human symbols even where the study used another organism, and not in the table's order.

Column: Table2.xlsx-Sheet1-Cell_marker
Genes (10): PPBP, FCGR3A, SDC1, MS4A1, CD14, JAML, GYPB, NKG7, IL7R, FCER1A

Column: Table2.xlsx-Sheet1-Unnamed_2
Genes (9): SERPINB1, CD19, CST3, AHSP, GZMB, MS4A7, CD38, CD27, LYZ
